Paper: PMC7265243
Source: Rummagene, which extracts columns of genes from supplementary tables. Genes are given as human symbols even where the study used another organism, and not in the table's order.

Column: EMBJ-39-e104419-s004.xlsx-Table_EV2-Gene_names
Caption: significant loss of phosphorylation after DIA treatment in the mass spectrometry analysis (Fig 6E, **Table EV2**)  Table EV2  Click here for additional data file
Genes (113): TOP1, NUMBL, TP53BP1, ITSN2, TASOR2, DYNC1I2, CAST, PRRC2C, MYBBP1A, CDCA8, CALD1, SEC16A, HCFC1, NUCLEOLIN, SEC23IP, NCAPG, POGZ, PHF2, SLC4A7, KMT5A, SMTN, RANGAP1, MACROH2A1, TNS3, JPT1, ZYX, TOR1AIP1, MKI67, SEC14L1, TPX2, RAB11FIP5, NIFK, MESD, EEA1, MAP7D1, PDLIM1, CBX5, CKAP4, H1-4, HP1BP3, EXOC4, TDRD7, LRRFIP1, MICAL3, PDLIM5, TOP2A, NOLC1, AHNAK, ILF3, NOP56, IFI16, KIAA1671, RRP1B, SORBS3, BCLAF1, KHSRP, KIF20A, DCP1A, SMNDC1, RSL1D1, NELFE, ANKLE2, TMPO, NOP2, NOP58, FAM111A, SH3KBP1, PSIP1, SMARCAD1, DBNL, NAP1L4, CNOT12, SH3BP4, INCENP, PCLAF, HMGN1, GTSE1, MAP7D3, KIAA1143, ARHGEF18, BAZ1A, MAP4, UTP14A, MACF1, RACGAP1, NPM1, DYNC1LI1, H1-5, ARHGAP11A, MYO9B, AKAP12, HMGA1, RBMS2, MACROH2A2, TOP2B, TPM1, UHRF1, FLNA, ASAP1, PRC1, CHEK1, RRBP1, TRUB1, CDCA3, FOXO3, KIF22, MAP1B, CEP170, TCOF1, CDCA2, NCAPH, PDXDC1, AHCTF1
